Source: Rummagene, which extracts columns of genes from supplementary tables. Genes are given as human symbols even where the study used another organism, and not in the table's order.

Genes (173): RECQL4, NR3C1, PPARA, NFKB1, ATF2, PPARGC1A, PCK1, PLAU, HSF1, PCMT1, GRN, E2F1, NRG1, RAD52, TERF2, XRCC5, CDKN1A, PPARG, MAPT, COQ7, SIRT7, GCLC, CDKN2B, INSR, H2AX, DDIT3, SIN3A, EGR1, HTRA2, MTOR, DGAT1, PDGFB, PSEN1, CLOCK, BDNF, UBB, HSPA9, PIK3CB, MDM2, MAPK3, RPA1, HDAC2, NFKB2, SDHC, PPM1D, PDPK1, LEPR, FOXM1, WRN, STUB1, EEF2, CEBPB, SIRT1, RAD51, VCP, PTK2, MED1, FLT1, JAK2, SIRT6, BUB1B, POLA1, RGN, UCHL1, SPRTN, GPX1, PIN1, EP300, HDAC3, AGTR1, NFE2L2, AR, PIK3R1, PIK3CA, CREB1, TOP2A, SIRT3, NCOR1, NFE2L1, RB1, APTX, CETP, ERCC6, ERBB2, SP1, BLM, HSPA8, TP53BP1, KL, MAPK9, GHR, XPA, PEX5, PLCG2, TERF1, LRP2, TP73, HTT, GCLM, BCL2, GSTA4, HMGB2, A2M, ERCC4, MXI1, BMI1, MLH1, CISD2, ERCC8, UCP3, SHC1, AKT1, APEX1, TOP2B, SOCS2, NGFR, FOXO3, TFAP2A, PTPN11, MSRA, ZMPSTE24, HESX1, TCF3, SLC13A1, CTNNB1, IGF1R, HELLS, IL6, STAT5B, CHEK2, HMGB1, HSP90AA1, HBP1, LMNB1, EGFR, RICTOR, PMCH, FOXO4, SUMO1, ELN, PYCR1, EEF1A1, CCNA2, NOG, PTEN, EPOR, NBN, MAP3K5, CREBBP, CDKN2A, TGFB1, CDC42, GSR, MAPK14, ADCY5, TFDP1, CSNK1E, TOP1, XRCC6, TRAP1, CDK1, POLD1, NFKBIA, FOXO1, GSK3B, MAPK8, EPS8, AIFM1, NUDT1, CAT, BSCL2, SERPINE1, APP
Column: Table_2.xlsx-Sheet1-ID
Caption: significantly linked to clinical outcomes among 529 ccRCC patients in the TCGA-KIRC cohort ( **Supplementary Table 2**)  Univariate Cox regression analysis of 173 prognostic aging-associated genes in TCGA-KIRC dataset  Click here for additional data file

Genes (260): ROBO4, TMEM72, DPP4, SNX30, ACADSB, CYP4A11, SLC38A5, DYSF, ALDOB, SLCO2A1, PPFIBP1, FLT4, RCBTB2, LBP, TMTC2, PPP1R1A, P2RY8, PAEP, RAPGEF4, TGFBR3, SLC5A12, TMCC3, CCND1, FMO2, ENPP2, EPAS1, MAT1A, PRKD1, ACADL, CYP4A22, KCNN3, MAOB, S1PR1, RIMKLA, ARL4C, SNRK, SESTD1, TTC28, TFAP2A, TFEC, SOWAHC, SUCLA2, ENPEP, BLOC1S5, METTL24, PITPNC1, SLPI, TOM1L1, MYCT1, PRUNE2, ZNF366, PTAR1, PKP3, STK32B, TNNT1, WLS, ACADM, GRB10, VWF, HNMT, SLC47A1, SLC39A5, KIAA1671, UCHL1, TSHZ1, DENND11, SALL1, LRATD2, MMRN2, SPTBN1, TLL1, MB21D2, MT2A, ST6GALNAC3, C1orf210, KCNAB1, PDE2A, KCNJ16, PDE7B, SAA1, SPAG9, TM7SF3, SLC4A3, RARRES1, ENPP4, AMN, FAAH, TNS1, IGFBP1, PIK3R3, COL6A3, SIPA1L1, TRNP1, RAPGEF2, CRIM1, DDIT4L, GPRC5A, EDN1, KSR1, KDR, FAM50B, FUT6, TLR3, CALCRL, MMUT, MIOX, LMBRD1, UBE2C, STXBP1, PLOD2, PODXL, PTPRM, STARD8, RIPK4, ADD3, ESM1, EIF4EBP2, B3GALNT1, FARP1, PER2, HMGCS2, SMIM24, FDCSP, LGR4, SEMA5B, OSBPL1A, TMTC1, SGK1, MICAL3, PRAME, APOM, SLC22A11, SPRING1, SLC17A3, BNIP3, ZNF33B, TBL1X, AMOT, KIF26A, MYO9A, PBX1, FOSB, RAB17, KLF9, EFNB2, ZNF704, AKR7A3, ARHGAP42, NAT8, PDGFD, LDB2, CLIC5, ITGA8, SOCS3, SCGB1D2, BAIAP2L1, TNFSF13, MT1X, PI3, GRIK3, MAT2A, EFNA5, ASAH1, EVC, ADCY9, CCNG1, TMEM200A, STON1, ALDH1L1, ANKRD33B, TSPYL1, LMNB1, SUCNR1, RAVER2, KL, SLC5A1, MYLIP, MAML2, IGF1R, SLC4A4, TNFRSF19, STEAP2, F2RL1, AMD1, EDNRB, NUMB, WDFY3, LRRK2, TIMP3, SGCB, TEK, CLIC4, IL20RB, ATP11A, NOTCH4, SLC6A13, ZNF697, ARHGEF15, CLEC14A, FAT4, PTPRH, ACE2, CNNM3, CXCL13, IGF2BP2, MOCOS, SHE, TM4SF18, GLYAT, CD36, MYL3, LGALS2, EPB41L4A, RGS5, HAO2, CLEC18C, SLC25A48, ITGA6, FZD1, SLC23A3, MOAP1, PSAT1, HIPK2, HPN, RHOB, ZNF462, CYYR1, ITGB8, DIP2C, PDZD2, FZD5, PKLR, RGL1, PLS1, TOP2A, CHST9, TMEM171, KLF6, TSPAN12, ZNF395, EPHA4, SLC25A30, FLT1, FGD5, HRH2, NMU, GFPT2, SLC16A4, BOC, FZD4, MXI1, CD34, SLC5A10, CCDC85A, PTPRB, SPARCL1, HSD11B2, APOLD1, DSG2, GALNT15
Column: Table_4.xlsx-Sheet1-ID
Caption: Univariate Cox regression determined 261 prognostic aging phenotype-associated genes in the TCGA-KIRC cohort ( **Supplementary Table 4**)  The information of prognostic aging phenotype-associated genes in TCGA-KIRC cohort  Click here for additional data file

Genes (417): DSE, AMD1, ENPP2, SNX30, FCGR3A, ATP11A, AKR7A3, CD34, PLS1, MMUT, RAPGEF2, OSBPL1A, TRIL, FOLR2, CFH, TANC2, TMEM176B, SELENOP, FARP1, MAT1A, TNFSF13, MAOB, TNFRSF19, RIMKLA, AMOT, VCAM1, PTGS1, LGALS2, CLEC14A, KCNE3, CDH11, HAO2, PDIA4, C1QC, GPX8, SPARCL1, TGM2, ST8SIA6, ARFGEF3, CP, TBL1X, RAB29, RAB17, ARL4C, PPFIBP1, CLIC4, ANKRD33B, HRH2, SLC2A1, RAVER2, HMGCS2, PRAME, SULF1, TM4SF5, BLOC1S5, STARD8, WLS, PBX1, PEG10, MYLIP, QPCT, PRKD1, TOM1L1, ARHGAP42, SUCNR1, FZD5, BCAT1, INHBA, PTPRH, COL5A2, CPE, PREX2, AGXT2, CYP4A22, TLL1, ZNF395, ZNF33B, KIAA1671, KSR1, GPRASP2, TNC, UCHL1, FAM171A1, EFNA5, BOC, DCDC2, DDIT4L, MAML2, SERPINA5, SLC16A4, ENPP4, PDE2A, HPN, MXI1, SPTBN1, ME1, SYTL2, AXL, UGT2A3, APOM, ZNF697, CD36, METTL24, BAIAP2L1, GRIK3, ACE2, SLC6A13, FMO2, PDZD2, SNAI2, RCBTB2, PRODH2, TLR3, ZNF366, FAM50B, TMTC2, PRUNE2, TTC28, IGF2BP2, RCN1, KCNAB1, PKP3, PLPP1, S100A9, TUSC3, NUMB, GALNT15, MOCOS, DPYSL3, AMN, FBN1, CLTRN, ENPP3, MICAL2, COL3A1, RAPGEF4, SPINK13, TMEM171, LMBRD1, TMEM252, MB21D2, KRT19, NMU, PLOD2, TPM4, ELL2, SIPA1L1, LDB2, SLC22A6, TM4SF18, CD14, ADGRG6, ZNF462, MMRN2, DENND11, MELTF, TRIM6, REN, PECAM1, LMNB1, RHOBTB3, TFAP2A, SLC7A1, PITPNC1, SLC7A2, PLPP3, SOWAHC, STON1, TGFB3, ITGA8, KCNJ16, SLC17A1, FAT4, C7, SHE, PROM2, TMEM72, DNAJC22, PAH, KL, NAT8, FTCD, ACADL, ITGA6, DOC2A, SPAG9, TMTC1, PXDN, KIF2A, RARRES1, TEK, TMCC3, FPR1, SGK1, NDNF, COL12A1, TRNP1, S1PR1, SLC2A3, VCAN, ADAMTS2, LGR4, DYSF, SLC23A3, SPRING1, C1QA, EDN1, KIF26A, ACSM2A, FLT1, SUCLA2, EDNRB, GPRC5A, SAMSN1, GLIPR1, FN1, VSIG4, CCN2, SEMA5B, STXBP1, GALNT7, TOP2A, FOSB, C1orf210, NLGN1, GJA5, PPP1R1A, DSG2, TIMP3, LOXL2, P2RY8, GLYAT, TNNT1, KBTBD11, C1QB, LHFPL2, STEAP2, PODXL, SLC5A1, SLPI, TNS1, IGF2, NPTX2, GFPT2, VWF, H2AC6, TSPAN12, HOXB9, TMEM200A, DIP2C, TGFB1, OLFML2B, LBP, ALDH1L1, COL1A2, SALL1, KCNN3, CLIC5, EFNB2, CRIM1, LRRK2, EPHA7, COL6A3, SCGB1D2, KLF9, FAAH, SLC25A30, ITGA5, ALDOB, SLC39A5, MIOX, MCHR1, TRIM54, MT2A, CCDC85A, EPAS1, PSAT1, OLFML3, SLCO2A1, HSD11B2, SNAI1, MYO9A, PDGFD, ENPEP, CD163, B3GALNT1, RIPK4, CHST9, HAVCR1, HIPK2, FLT4, CXCL13, SLC6A19, POSTN, ACADM, TMEM82, SGCB, CYP4A11, SPON1, PAEP, ASAH1, COL14A1, APOLD1, LOX, INSYN2B, ARHGEF15, SLC13A1, GALNT14, FZD1, SLC38A5, CCNG1, CLEC18C, CALCRL, RHOB, MICAL3, PDE7B, AJUBA, MOAP1, SLC5A10, PER2, LTBP2, NECTIN3, CES3, MMP2, MXRA5, C1QL1, FDCSP, MYL3, SLC22A2, SMIM24, HNMT, SLC17A3, TRAM2, CHST11, CAVIN2, FGD5, CHST3, CDH6, PTPRB, EPHA4, RGL1, MYCT1, ADCY9, ITGB8, WDFY3, SARAF, TGFBR3, CDCA2, KLF6, CD300A, SLC25A48, SLC4A3, SESTD1, LYG1, SNRK, CNNM3, TSHZ1, TNFAIP6, PI3, SLC22A11, ESM1, PTPRM, NOTCH4, IGF1R, F13A1, CCL21, IRS1, RGS5, EIF4EBP2, PNMA2, CCN5, KDR, CDH2, C3, PIK3R3, SAA1, MAT2A, STK32B, UBE2C, ZNF704, SOCS3, FUT6, SLC5A12, GAL3ST4, TM7SF3, EVC, CYYR1, SLC47A1, DPP4, FZD4, IL20RB, ACTN1, CCND1, NTM, LTBP1, PTAR1, KPNA2, ROBO4, ADD3, ACSM2B, MME, PKLR, IFI16, TMEM174, TFEC, F2RL1, GRB10, IGFBP1, SLC4A4, ACADSB, LRATD2, ST6GALNAC3, BNIP3, TSPYL1, EPB41L4A, MT1X, SLC22A12
Column: Table_3.xlsx-Sheet1-CALU
Caption: were identified by comparing the differential expression between aging phenotypes ( Figure 5A ; **Supplementary Table 3**)  The list of aging phenotype-associated genes in TCGA-KIRC cohort  Click here for additional data file

Paper: PMC9402984
